Paper: PMC8021900 (part 1 of 2)
Gene lists read by software from the paper's tables and supplementary files (Rummagene). Names were converted to human gene symbols, whatever the organism studied; row order is not kept.

Column: Table_1.xlsx-ST_3A-Unnamed_4
Caption: v7.2, and predicted with moderate confidence (CWCS between −0.2 and −0.4 for TargetScan v7.2) (**Supplementary Text 1**)  Click here for additional data file
Genes (979): POLR3A, VDAC1, RNF150, ULK3, C14orf119, SZRD1, SDHC, NIN, NDUFB10, NABP1, MYO5A, MAPRE2, RAP2A, SLC7A1, CLEC4E, UNC119B, PPP3R1, SPA17, CD74, RIMOC1, ACBD5, CYP26B1, NRIP2, KAT8, ZBTB11, ECE1, ETV6, ZNF845, RHOA, SLC25A32, PRKACB, LCLAT1, SUFU, PPP1R14B, DVL3, PTPN18, SOS1, RBMXL1, WDFY1, LRRC4C, DCP2, TMT1A, DCTN5, TRMT2A, NUFIP2, ANKIB1, BSN, UBALD1, DNAJC9, CCDC107, RBIS, YTHDF3, TDRP, ARHGAP29, MRPS31, PODXL, CDC7, TTLL7, SCN2B, PBX2, RNF145, AGPAT3, SHISA6, ARRB2, LCMT1, PPIL2, ATG12, NEFH, IL2RG, ZNF791, CTPS1, UNC45A, ENPP5, NOTCH2, HELZ, BACE1, PCTP, GPR107, EXTL3, CYB5D1, WNT5A, DNAJC8, ZNF281, MGST1, ATG5, NME5, APC2, RABGAP1, BBX, HSPB6, FOSL1, ADGRF5, GLRX, SHANK1, RDX, SLC25A24, SPAG1, MRO, S1PR5, BTF3, SLC35A1, ME1, NFYC, SLC38A12, TEAD1, TNKS2, PEX11A, CPNE3, MB, FAM199X, JADE2, NARS2, USP2, LRRC8A, MCFD2, MMP16, ATP8A1, SDHAF2, CPEB3, NUCB1, NIBAN2, ZDHHC20, ZFPM2, KCNE5, LRRC20, EIF4E, CNMD, SOBP, ATOH8, PAK3, MSI2, NSMCE4A, PTS, MRPL48, MAP3K7, RFXANK, TFG, SRL, PFDN1, KLF11, DMGDH, ZFHX3, MAGT1, SMPD4, SCYL2, CLCN3, MIB1, POC1B-GALNT4, LIMS2, UBE2Q1, VASP, PTPRA, VENTX, FAM234B, FUT9, JOSD1, ZNF266, SOX1, ITFG2, CDK6, USE1, NOS1AP, HERC1, MAMDC2, GYG1, IL6ST, ARL15, TTC31, RAB27B, CYRIA, DST, KLHL2, ARL10, C12orf75, FNDC3A, MIA3, ASCL1, PCGF6, ROBO1, NDST1, POGLUT3, ASB13, ALAD, MARCHF8, ARHGEF18, APOOL, ZDHHC16, DMWD, TRIM2, KCTD18, C1QL3, TMTC1, BEAN1, KCNA4, NRCAM, FAM168B, ZNF738, MOK, GNAO1, RND2, DPM1, CCDC181, ZMIZ1, PKDCC, KLF15, ANKRD37, NIPAL4, ILF2, CSNK2A1, ZNF691, LRP6, UHRF2, PSMG2, KRT19, ATP6V1F, GABRA1, ACVR2B, PCID2, DCUN1D5, NRP1, TRIM7, ADORA1, OBI1, ATF1, KIF4A, SCN9A, STX2, KIAA0232, GNPTAB, DENND1A, TXNIP, TOMM6, GPATCH2L, PSMB1, SMC1A, IL11RA, FOSB, CCNH, ARID1A, SLC25A51, GFOD2, BCAM, CDK5R1, LPL, CALCRL, GOLT1A, ATP6V0A1, HSPA4, PTGIS, HDAC4, AGFG1, JARID2, CDC14A, KRAS, ZHX1, PARVG, MTDH, ADD3, CENPL, EAF1, C22orf39, FHL3, MDK, PLSCR4, GABPB2, NFIX, ELOVL1, IL12RB2, NET1, FBXW7, CTDSPL, TP53AIP1, CAMK2G, SPATA6L, TCF4, PDE12, F8, BIN3, MPRIP, EMB, PHF23, OLFM3, PPARG, WNK1, TENT2, DNAJB14, C19orf12, SEMA6B, KDF1, RAP1B, SPRED1, TOM1L2, FZD4, ATP1A1, PLAUR, SLC16A14, CALD1, SEPTIN2, C11orf68, DDX41, PCDH10, RALGAPA1, SLC10A7, SYCP2, ACYP1, TRPS1, ZNRF3, RNF14, FCGR2A, ATXN1, NTRK2, ATRX, HP, MAPK7, ZNF418, REEP2, PDAP1, COLEC12, ATAD3B, HUNK, WASF2, DUS4L, G3BP2, WNT7A, DYNLRB1, ANK2, TNRC6C, DNAJB5, ZNF618, ZNF512B, HES6, SLC25A1, UTRN, SRSF5, JAG2, AK3, SUZ12, PYDC1, SPRING1, RNF5, BTBD6, SNRPD2, RNF122, TET1, SPHK1, CYP7B1, MAFK, GOLGA7, SMAD2, COL28A1, LIF, ASPH, FHL2, ZNF208, RTL6, TENT4B, MFAP3, TRIM44, IL17RD, SGMS1, DCAF7, CPNE5, IL1B, AP2A1, ROCK2, BICDL1, PCDH1, PCP4, GOSR1, GNL3L, TSPAN1, ITGB8, FAT1, BMF, KLHL3, MRPL17, ZNF808, PSME3, RGP1, PDCD4, MFAP4, MYADM, CRK, ZNF652, B3GAT1, EPM2A, C1QTNF2, ZNF562, PTPRF, RPL36A, SCRIB, RGS17, RASA1, ATXN7L3B, GXYLT1, ZNF264, RABL2B, PBXIP1, PARK7, PSMC2, TGFBR3, MED28, RPRD1B, FAM216A, DCHS1, ZYX, EFCAB12, MAFB, DCLRE1C, GPX3, COX7A1, MPP1, SNX30, MRNIP, PPT1, ACAP3, S100A8, NMNAT2, STOM, ESRP1, R3HDM2, PNPT1, COA1, KCTD7, CTSF, TSPAN4, MARK3, CPEB2, BEGAIN, IMP3, GPD2, ZNF503, RIMS2, TMEM80, MTMR10, LYRM2, AHNAK, TAF9B, GNL3, MSR1, ATP13A4, SNX32, VCF2, DOCK5, MTF1, LTN1, LYSMD4, TMEM181, CELSR2, SRA1, NBEAL1, KBTBD3, IRF1, GEMIN7, YIPF6, PON2, USP20, ELAVL4, SHTN1, MRPL2, CPOX, FHL1, KMT2D, HES7, PPP4R2, FRAT2, TMEM132D, CCDC74A, KRABD3, ARHGAP32, PPP5C, RNF24, SMARCA5, ZNF496, GJA1, CUL4B, UBQLN1, ACAA2, VEGFA, CNOT8, DR1, ZC3HAV1, ARID2, TNPO2, SRSF3, TSPYL4, SESTD1, AKAP9, BCKDHB, PCP4L1, MBTPS2, NIPAL3, BTBD2, LAT, ZNF81, ATP2A2, TMOD2, RMI1, SFRP2, MRTFB, JAG1, ITGAX, MIX23, HOPX, CCL5, SH3D19, CAND1, MR1, PFKFB3, PRKCG, SLX9, CASQ1, SLC6A9, ZIC2, ZNF426, UBE2H, FRAT1, MGST2, TMEM100, RBP5, FKBP14, PRF1, PTPRK, XKR4, JCAD, LY6G5C, GPM6A, SLC10A3, CTXN3, ZFYVE1, PRNP, CYRIB, ITGB4, CENPB, P3H3, FOS, VSTM2A, SGSM2, CIMAP3, MAFG, PTAR1, TNFRSF12A, CDK2AP1, STX4, SYNGR1, LRRC4, RNF7, TEX264, OSBP2, AP3B1, NDRG1, CCDC78, AP4S1, RABL2A, RNF38, CD14, CRYBG3, SCRN1, ZNF844, SLF2, GABRG3, WNT7B, CYBRD1, HPR, BLOC1S1, HLA-DRA, MTMR9, OLR1, CKS2, AFTPH, HDAC6, GNAQ, GPM6B, GTF2A1, ORAI2, ZBED8, DEXI, FOXJ2, GOT1, XYLT1, SLC39A10, LDHD, MRTO4, PIGG, TENM1, FOXL2NB, RGS12, NME7, TTC39A, FBXL17, NAA20, WBP2, ZNF227, DNAJC25, CCR5, NXT1, ANK3, HHEX, CCDC3, PFDN6, CDC26, ERMP1, MRPL11, NRAS, SAMD14, ITGA1, NSD3, PALM, ARHGDIG, SNRK, NDUFA1, TMED8, ADIPOR2, FPR3, CSNK1D, PIK3C2A, PPDPF, CATSPERZ, CAMK2N2, LGR4, UQCRC1, LEF1, BTK, PEX5L, NOVA1, GRM1, NCOA7, HIPK2, EIF4EBP2, NPNT, CPEB4, FERMT2, FBXL14, MRAP, TIMM23, WASL, CDCA4, GON7, THYN1, ZNF846, PCGF1, ERG28, CYCS, CUL5, MTPN, CDHR3, KXD1, SQLE, IL3RA, TPMT, CYP4Z1, KCNB1, TCIM, ZNF615, PAK4, SCAF11, RAB11FIP4, ARHGAP26, HSD11B1, STX7, ZBTB37, MRPL20, NOP2, RHOBTB3, DOK6, MECOM, BCL9L, TOGARAM1, AGRN, PGP, ORMDL1, FAM133B, RAB30, GNAI1, AGO4, CTNNB1, FBLN2, TMEM59, SYT15, C6orf136, ABHD11, SEC63, ZBTB16, VPS13B, ERAP1, TAFA2, TNR, FAM222A, TRUB1, NACC2, DIXDC1, KCNJ2, SLC30A1, HIF3A, SNW1, RNF141, VPS29, ZFAND2B, PLK3, TRAF6, RGL2, DFFA, THBS3, CSNK1A1, SLC30A3, MLX, PPP1R15B, TMEM150A, KIF21A, NDUFA12, RRP9, TP53INP1, TPPP, NAA50, CCDC186, CLIC5, PIK3IP1, GMFB, TOMM34, PTEN, PLK1, OSCAR, UTP11, TMOD3, CACNB2, KLF13, DCAF6, WNT6, INCA1, ADAM9, COMMD7, ZCCHC24, HLA-DMB, GOLPH3L, VEZT, SNAP29, GNA13, PXYLP1, GALNS, WDR86, H2AX, BYSL, PDK4, SARAF, EXOC8, REXO2, ETNK2, LIMD2, CCNC, TMEM39B, TAOK1, CANT1, BRPF1, MERTK, TGFBRAP1, VSIR, CTSC, LGI4, PRPF40A, TMEM216, YBX2, SLC4A10, ABHD2, TTC17, MAN1A2, DHX32, PPP1R9B, TMEM74B, PALM2AKAP2, MAP3K1, KIF2A, CCND3, CEACAM19, PTGS1, PIGY, NAPA, LRATD1, ZNF609, MPV17, GPR3, MAP2K3, FAM217B, RNF207, LY6G5B, LMBR1L, VXN, ADAR, TRPV4, INPP5J, EIPR1, SLC2A4, LRRC23, SAMD12, CSDE1, TFIP11, NPTXR, LPAR6, NRARP, REST, TDRKH, ARMC7, KLHL18, PEX10, PTPRJ, RAVER1, DOCK6, ZNF772, PDE1C, KPTN, WDR44, SLC25A3, OVCA2, VEZF1, KDM6A, RNGTT, CD68, KCNQ3, XPO4, ATPAF1, GNAI3, ANKRD23, CLUH, CREB3L2, RP9, FAM89B, CHST8, ODF2, COQ3, ELMOD3, OSBPL7, CREM, ZNF322, HERC4, TMEM233, PPFIA3, DBI, ZNF701, PLEKHB2, DLGAP1, PEAK1, SERTAD3, HPX, TDRD9, ZNF213, FOXJ3, CD34, CALCOCO2, KCNMB3, YIPF5, ZDHHC12, MTX2, TSLIG1, APOL2, EHMT1, CIRSR, ZNF385A, TLR4, NOTCH3, FAM117B, KRTAP5-9, JMY, P2RX6, AARS1, NOTCH1, SIRT1, TINAGL1, TAB2, COMMD2, PTH1R, XRN1, QKI, SLC2A1, ANKH, PRR14L, SCGB1D2, ARG2, ANKRD28, SCAP, CMTM7, ACBD3, C1orf162, ABHD17B, HES4, KCNV1, PPP1R12B, SRP9, HVCN1, STK32A, POU6F1, SCRN2, SCN2A, C19orf25, BTG2, CACNA1H, DHTKD1, CBFA2T2, GRB10, VHL, CANX, SIVA1, GPAT3, BAZ2A, HLA-DPA1, IQGAP3, ZNF138, NARF, GGT5, MS4A4A, EIF3I, GABRB1, ARC, PPM1K, MAEA, PPP2R5E, ZFP41, AZIN1, EIF4EBP3, CEP41, FIGN, PRKRIP1, TXNRD1, PA2G4, ARL6IP1, DUSP18, VEGFB, DCTN3, ZNF584, ONECUT2, COG7, MIER2, UHMK1, CNR1, APOO, IGF1R, CD274, ZNF669, DICER1, TPP1, THG1L, ATP6V1B2, ID2, ROCK1, EVI5, MAP6D1, EID2, LAT2, KIAA1328, ZCCHC3, RNF149, DPP8, NID1, COX17, YES1, LRRTM1, COPS5, CA14, ANKRD54, FOXK1, RHBDD1, BSG, XPNPEP1, ZNF275, RB1CC1, UBE2G2, SMARCB1, GNAI2, FBXO44, UBE2D4, SHC2, YPEL2, RIOK3, ETV1, CLINT1, DDB2, APEX1, SNX18, NPFF, TMEM229B, PREX1

Column: Table_1.xlsx-ST_3B-Unnamed_4
Caption: v7.2, and predicted with moderate confidence (CWCS between −0.2 and −0.4 for TargetScan v7.2) (**Supplementary Text 1**)  Click here for additional data file
Genes (13): IGSF3, HS6ST1, FOLR2, SAP30L, UBE2L3, NFYC, AP5S1, ANKH, PIK3R2, RAB43, MYH11, RB1, PNKD

Column: Table_1.xlsx-ST_3D-Unnamed_5
Caption: v7.2, and predicted with moderate confidence (CWCS between −0.2 and −0.4 for TargetScan v7.2) (**Supplementary Text 1**)  Click here for additional data file
Genes (144): TRPS1, SPPL3, ATG16L1, WIZ, CERS2, CAPN2, CNNM4, RNF44, MRM2, CALHM1, ZNG1E, KCTD2, RB1, NXPH3, LRRTM4, ZNF346, SNX22, PPP1R3G, NFYC, RAB4B, SKAP2, PIK3R2, SAMD12, APEX1, ASPNAT, FANK1, DFFA, LEMD3, RALYL, ANKRD34A, SLC6A1, ZNG1B, CCDC50, COG8, SPIN1, BMF, ZNF618, CCDC78, CACNA1E, VXN, MYH11, NR2F2, PREX1, DYRK4, RAB36, INA, CAMSAP1, SLC25A28, ADAM11, ZNF609, HS6ST1, FBXO25, ARHGAP44, CCDC117, TTC39A, HSBP1L1, ANKRD29, BAD, ANKH, POGZ, AP5S1, JAKMIP3, IGSF11, GRM3, PIK3R5, RPL31, PSMD12, CTDSP2, RASD1, CIRSR, UBE2L3, TRAK2, WDR43, MOK, PCDH12, GIMAP6, TRIM14, RHOQ, FOLR2, DHCR24, NOB1, SLC37A2, PNKD, SH3BGRL2, SLC9A2, DHRS3, CALN1, FAM53A, SPTLC1, ANKRD40, APBA2, ADRB1, SRARP, LANCL1, B3GNT9, E2F5, BLTP3A, PGBD5, ST8SIA3, BRINP2, IGFBP3, MBD3, SAP30L, OSBP2, GPI, SENP3, SIRT2, RFNG, INHBB, RASA1, CFAP44, PIGG, PCED1B, IGSF3, ATP5F1D, PRX, SOX5, MECP2, AGAP3, MORF4L2, MACIR, SDF2, RAB43, NMNAT3, FLYWCH1, COA5, FBXO28, TGFB2, CNPY3, DNASE2, PIRT, SYT9, SYNE1, HSPA12A, CSK, LETM1, ATPAF1, VSTM4, RAPGEF3, CNIH1, TJP1, MYADML2, RAB26, IQSEC2

Column: Table_1.xlsx-ST_3F-Unnamed_5
Caption: v7.2, and predicted with moderate confidence (CWCS between −0.2 and −0.4 for TargetScan v7.2) (**Supplementary Text 1**)  Click here for additional data file
Genes (893): LCE3E, KCNJ6, SLC35D4, ELMOD2, PRPH2, RUBCNL, TGFB2, MELK, PEA15, MIS18A, TRIM28, WNT9A, ZNF561, KIAA0513, KLF7, AIFM3, KCNJ15, MAGI1, LEMD3, HDDC3, ZC4H2, ZCCHC12, RASA1, ZNF765, KRTAP4-1, RMI2, CBLN3, FAM107B, SYNGR3, RUNX3, TGM5, CCDC22, HS3ST3B1, AKAP7, AK7, FOSL1, MALL, C19orf84, CD247, PPP1R3D, SEC24D, PLEKHM2, ARMC1, CCDC27, CC2D2A, ZNF618, AFAP1L1, KRT4, SLC22A6, CNPY3, FOLR2, PCDHA8, PET117, ZNF669, PIK3R5, C12orf42, NEU3, ACAT1, PLAC1, MIS12, PRDM14, PML, DENND6A, ENOX2, SLBP, WDR43, MISP3, ZNF609, LCE2B, CLDN2, SRSF2, KIAA2013, TRIM44, AIFM1, TTK, B3GNT9, CNOT4, GATA6, PGC, POLE3, NELFCD, BORCS8, TSPAN3, ANP32E, VCF1, METTL13, RNASE10, ZNG1B, CORO2B, CKS2, MLKL, PRR14L, SLC6A20, KRTAP19-5, KCNK2, CLN5, EFCAB9, ATXN3, ATXN3L, PANX2, CNGA2, KIFC2, ZNF630, MGRN1, ADAM28, BASP1, PRDX3, DSG1, FGF19, PTHLH, ZNF346, DEFB129, GAS2L3, ZNF141, NOB1, NDRG3, KIAA1549, PCED1B, MEST, TMEM230, CNR1, ATP5F1D, CDC42SE1, PKNOX2, TBX19, WNK4, DNASE2, ALDH1L1, SNAI3, DPY30, PCDHA13, LAMP3, OLFML2A, CCDC117, EFCAB10, SPTBN2, XPO6, CERS2, CTRC, UBL4B, CCL18, HOXA1, SPRY3, VDAC1, ISCU, IQCJ, RSBN1L, PSMA2, DFFA, KLHL40, CCR4, DIABLO, OSBP2, ZNF544, PDAP1, METTL25, APOM, RNF207, GATA4, DDI2, RGS19, CAPS2, ANKAR, ALKAL1, FBXO31, GLI3, C12orf60, ZNF30, MESD, CSNK2A1, MTUS2, SPPL3, ZNF732, TMEM106C, LANCL1, TMEM150C, FAM86B1, SGPP1, MDM4, PLIN2, ZNF233, URAD, CASP8AP2, ANKRD13A, PCDHA1, POC1B-GALNT4, ABRA, MEIS3, VIRMA, IMPG1, TBCK, ZNF74, EPN2, VSTM4, RXRB, CD4, MFSD2A, SMCO1, TMEM117, COX6B2, PXMP2, ZNF410, GALNT11, SERINC5, ATP2B3, MREG, DAPP1, ZNF266, PIP4P1, PPP3R2, CLC, STARD6, ADRA2C, HACD2, MAN2B2, NDUFB11, KCNMB1, HHLA2, ST3GAL3, MFSD11, INSL5, SLC25A40, ZNF440, CEND1, ANKRD29, TAAR2, YWHAH, MECP2, AARS2, PRLHR, BRCC3, ZNF775, NR1I2, PCDHA6, SRARP, UTS2, CALHM1, PYURF, KCTD14, CD177, GSG1L, SYPL1, PAIP2, SRP9, CBLL1, SCGB2A2, FAM89B, KCTD2, MIGA2, NPTX1, COA5, TMEM38A, MEAF6, SMIM2, DDAH2, LARP7, KIAA1143, RNF224, ANO4, TAS1R3, GPN1, STAMBPL1, HS6ST1, PNKD, CLYBL, GTF2H1, PIMREG, DDX21, CFL2, DYRK4, TRIM22, SLC35D2, OR13G1, PCDHA3, RIT2, RASD1, TJP1, KIAA0040, MAP1LC3B, GNA12, PRR9, NANOS2, CD300LG, CIAPIN1, SERP1, IZUMO1R, TTC39A, PPBP, PARPBP, NXNL2, CD200R1, TMEM37, GMFB, SLC10A7, ZNG1A, SLC25A28, MLANA, TP53I11, RB1, PGGT1B, ASCL1, RAB43, GNG13, VCAN, PCDHA5, ZNF626, PIGU, TMEM150A, SPP2, ITM2A, SLC2A4RG, GAREM2, AGA, CIRSR, SMIM15, ANKRD61, SDF2, SRD5A3, IARS1, HEPN1, CARD19, TTC1, ZNF17, GPR37L1, SEMA3D, FAM184A, FBXO6, ZNF506, MZF1, FANK1, IQCE, GDAP2, PTPN1, TMEM216, C2orf66, RPP14, PCDHA2, ZNF782, DUSP26, GPRIN3, TMEM207, TNP1, SLC18A3, CPNE1, SLC2A1, TPP1, VXN, SMIM14, PTP4A2, ACVR1B, KANSL2, APEX1, ZFYVE21, PCDHA10, ROM1, CCNG1, DLX1, DDIAS, IGSF11, BDKRB2, SMIM3, POGZ, CMA1, PCDHAC1, GDF5, DDX11, RAB42, SSUH2, ALG11, SOAT1, AKR1B15, CCDC78, LHFPL6, MCOLN3, PIK3C2B, LYSET, RNF141, VPS13B, HSF1, LINGO4, ZNF676, LRATD2, PLEKHS1, PAFAH1B2, NFYC, PCNX4, PXDC1, CTDSP2, FGFR3, MAP3K13, STRN3, ZNF584, KRT5, LYRM9, RAP2A, ENTPD6, CCP110, ACP5, CDK8, FBXO25, IMP4, INA, CALN1, CASP7, THAP1, BCKDHB, VMA12, NPPC, CCDC50, GIPC3, TAF9B, RHAG, SLC30A8, ROBO3, TMEM233, EXO1, CCT3, IL22RA1, NMNAT3, KSR2, CCDC190, DIPK2B, RHPN1, ZNF627, TNFSF13, SIRT2, BRINP2, SLC35A3, SHROOM4, GIMAP6, CAPN2, GNG2, CXXC1, ZNF629, PLVAP, HDGF, CRIM1, TIMM23, LRMDA, CREB3L1, NTF3, C21orf58, RBMS1, CYP3A5, NTSR2, LRAT, DAPK2, LCE1C, PHYHIPL, NFIC, ZNF91, PLEK2, ATPAF1, PANX3, NXPH1, FAM89A, NKX6-1, CX3CR1, RALYL, TNPO3, RHEX, SAP30L, ARHGAP32, TNFRSF8, UBE2T, PBOV1, CD160, NUPR1, SNX22, BLTP3A, LRRC3, DHRS13, PDF, PRX, DGAT2L6, VIPAS39, ZNF367, OLFML3, LRRC38, HOXC6, TARBP2, ZNF667, ADSS2, MRPL27, USP38, ZNF814, CA3, MESP1, DAZAP2, ANKRD30BL, PHACTR2, GTF2H5, CIMAP2, PLAC9, CABP1, H2BC8, RAD54B, C9orf152, GLRX, MAL2, SPTLC1, SWT1, GPATCH2L, SH3BGRL, PGBDF, SDHD, PCDHA4, RPRD1B, RBBP9, B4GALT5, WNT16, CCR3, PSMD12, TCP11L1, SV2B, FBXO28, MANBA, IGBP1, ZNF439, JRKL, MS4A2, VSTM1, CRP, MIMS1, PIN1, LMLN, YOD1, ANP32A, HNRNPH2, CBLN2, MNT, CTNNAL1, HMGN4, NDUFA5, POU4F1, CENPQ, GPR137, PABIR3, FGFRL1, ZNF117, PPIL6, MRPL43, MMP9, SAMD12, ERN2, FOXA2, KLK2, JUNB, FLT3LG, PCDHA7, CREB1, H6PD, FSAF1, GID8, VAMP7, C10orf71, SCD, ZNF214, VPS52, SLITRK2, TRIOBP, ZNF487, MLIP, COXFA4, CMPK1, DCAF12, CMKLR1, PRPF38B, RELL2, LRRD1, HSCB, POTEC, LRRTM2, MEGF11, MCRS1, GABRG1, CLEC3A, MYOM3, TM4SF18, JAKMIP3, HERC4, POSTN, TFRC, RAPGEF3, EFNA3, NREP, HMGCS1, ANAPC15, PCYT1B, ZNF256, SLC16A14, FEZ2, CHAD, TNFRSF1B, MYLK4, CCT6B, SLC39A5, MOK, SOX3, RMND5A, GINS3, UNC13A, HDGFL3, CCDC179, MRPL36, DSPP, LEP, MACIR, HSD3B7, RNF213, LCK, IGFBP2, GREM1, FIP1L1, XIRP1, CAMSAP1, SOX4, AGXT2, RAD52, PGAM5, GARNL3, KCTD9, LUM, HSBP1L1, SYNE1, TIMM9, HPX, TP53AIP1, RUFY4, FYCO1, PHOSPHO1, FXYD4, CCDC93, CD28, RCBTB2, MLC1, SIRT1, ATP6V1H, ACY1, CAPN8, FGF9, GYS2, CKAP2L, SCN3B, EML3, VPS35, HTN1, GABBR2, GABBR1, INS, AOAH, POLR2H, CNPPD1, DRD5, SEC31A, MPEG1, MTFR2, RGS7BP, LGI4, COPS9, TMEM41A, GDPD5, CPLANE2, CAPNS2, RPL36A-HNRNPH2, SPTBN1, H2AZ1, RAB9B, ATR, RPS20, OR9Q1, C1QTNF7, CALU, NKAIN3, CDK19, MT1X, RPS17, ST8SIA1, PIRT, RDH12, DCTN3, IGF2, PXT1, KRTAP4-3, RBM33, HRK, GPD1L, NFE2L2, RLN3, PFN2, ZNF791, RASSF8, PPIE, ADGRA1, TJAP1, DOK4, SLC17A2, KRTAP1-5, FOXS1, OTX2, PATE4, ZNF486, WFDC11, TBCA, TPD52, CNBD2, PALM2AKAP2, PRKAG1, PCDHAC2, LCP2, PCDHA12, BLOC1S1, HECA, HEXB, H4C13, LEKR1, ISM2, LMO7, SAMSN1, ELFN2, RSBN1, FKBP9, HYLS1, ZNG1E, TTC24, CD99L2, COX6C, CHN1, CLCN2, TLCD5, SENP8, PCDHA11, PBDC1, NR2F2, ANKS4B, FBXL7, GMEB2, TMEM121, POLR2L, TPPP, GALR2, NUDT5, WARS1, IGFBP3, RAB27B, RPL31, PRRX2, CACNA1E, LMX1B, PIGO, THSD7A, SMC1B, ANKRD40, SUV39H1, SLC25A20, DCAF7, BOLL, ZNF99, LETM2, SAXO1, NMNAT2, MOB3B, DDX47, PCBD2, GALNT13, RPGR, UAP1, CYBC1, SYT9, MT-ATP8, OPN3, TMEM100, MAP3K15, LRRC10, ANKRD34A, F7, TCEAL5, PSMG2, GOLGA3, METRNL, IL17RD, RADIL, IQSEC2, TNFRSF12A, E2F5, TRIM14, E2F3, TCEANC2, SOFU1, ADAMTS18, OVCA2, COG8, NCKAP1, SUPT4H1, FAM228B, ELOF1, SLTM, ABHD14A-ACY1, SUFU, SLC37A2, PERP, LOXL3, CDKL3, TRIM6, SCARA3, PYCARD, GLIPR2, TMEM50B, CSNK1E, TRPV6, AGAP3, LRRC37B, POTEJ, IP6K3, GDE1, SKAP2, KLK15, NAA11, NDUFV3, YIPF5, ST8SIA3, FGF16, GIT2, PXK, SLC6A1, TMEM218, NFASC, PPTC7, GABARAPL2, SOX5, DHX58, IL12A, CMTM1, PTCH1, CCN2, AKR1B10, CTSF, CADPS, RRP1B, H2BC12, MYADM, SH3TC2, CHRM3, MRM2, HOXB13, XG, ZNF493, VAMP3, DIMT1, ZNF195, TP53INP2, ZNF526, TRPM1, REG4, SERPINB2, TNFSF12-TNFSF13, TUBA1A, HTR1A, GALNT4, ZNF227, GYPE, GRAMD1B, CNIH1, PADI1, SYT8, H2BW2, NVL, PCDHA9, GPR17, KLHDC10, DNAJB5, TRAK2, TP73, MEX3B, CALCB, MEA1, SRRM4, STYXL1, MDK, CMC4, INHBB, RIC3, RHOQ, GRM3, HILPDA, ATG16L1, RAX, PROK1, TMEM154, ZNF253, POPDC2, RTP4, SPAG1
